Paper: PMC12539964
Gene lists read by software from the paper's tables and supplementary files (Rummagene). Names were converted to human gene symbols, whatever the organism studied; row order is not kept.

Column: rsos.250843.nxml-Table_1-human_homologue
Genes (7): TH, SLC18A2, AANAT, ALDH1B1, ALDH5A1, COMT, MAOA
